Paper: PMC8469936
Gene lists read by software from the paper's tables and supplementary files (Rummagene). Names were converted to human gene symbols, whatever the organism studied; row order is not kept.

Column: pathogens-10-01134.nxml--Group
Caption: were expressed at significantly higher levels (5.6 and 15.6 times, respectively) after VSV infection (**Table 8**)  Expression levels (EXP), false discovery rates (FDR), and fold differences (epidemic vs. mock infection: EP/M, epidemic vs. endemic infection: EP/EN) of genes that are associated with macrophage immunity and were differentially expressed between infected- and/or mock-infected macrophagesInflammation mediatorDUSP2MALAT1PTGS2Macrophage activationIL4I1P2RY1P2RY6Immune stimulatorsMEFVCEBPDDUSP6MAFBMAPK8IP3/JIP3MTRES1
Genes (10): CEBPD, DUSP2, DUSP6, IL4I1, MAFB, MEFV, MTRES1, P2RY1, P2RY6, PTGS2

Column: pathogens-10-01134.nxml--Pathway
Genes (16): IKBKB, IRAK1, MAP2K5, MAPK4, MAVS, NFKBIA, NFKBID, TAB1, TAB2, TAOK3, TBK1, TLR1, TLR2, TLR4, TLR6, TLR7
